Paper: PMC13696149
Gene lists read by software from the paper's tables and supplementary files (Rummagene). Names were converted to human gene symbols, whatever the organism studied; row order is not kept.

Column: mmc1.pdf-5-Genes
Genes (7): CALB2 CDCP1 EMP2 GAPDH PTGES SDC1 SNX7

Column: mmc1.pdf-6-C1orf43
Genes (19): ADAM15 ADAR AP3B2 ARNT DRC8 HIPK1 LRRC39 MAPKAPK2 MOSPD2 MTOR ORC1 PHACTR4 PUM1 RAB3B RGS5 SLC50A1 TARBP1 YY1AP1 ZNF695

Column: mmc1.pdf-6-DCLRE1C
Genes (18): ANK3 ANKRD26 APLP2 C11orf68 CAPN1 CEP164 DGKZ FAM76B GANAB KDM2A KLC2 NADSYN1 PTGDR TBCEL TOP6BL TSPAN4 UBE4A ZNF215

Column: mmc1.pdf-6-RPPH1
Genes (17): AP4E1 CSK DCAF5 DMXL2 KAT2A KLC1 L2HGDH LLGL2 MORF4L1 NDE1 NOL3 PHKB PIGQ POLE2 SDF2 TRAF3 TTLL5

Column: mmc1.pdf-6-AKAP8
Genes (18): ANKRD36 ASAP2 BCKDHA CHAF1A CSNK1G2 GALM GATAD2A GPR108 LIMS1 LONP1 PLEKHA4 PLPPR2 SAFB SMARCA4 UBXN6 USP39 ZNF433 ZNF700

Column: mmc1.pdf-6-PEX26
Genes (18): B3GALNT1 BBX CNOT10 DGCR8 EIF4A2 EWSR1 GGT1 GXYLT2 MFSD1 MITF MYD88 NISCH PDHB PIGX RPP14 TSEN2 VIPR1 ZNF589

Column: mmc1.pdf-6-TJAP1
Genes (16): CCDC136 CLDN12 DMTF1 DTX2 IMPDH1 LMTK2 MEST PTK2 SCAF8 SUMF2 SUN1 TBC1D7 TONSL TTK VAMP7 ZNF251

Column: mmc1.pdf-6-DIAPH2
Genes (18): AGL AKAP17A APH1A ARID4B ARMCX5 CCDC18 CSRP1 EFNA1 EPB41 ERMAP MID1 MORF4L2 PIAS3 RERE SMS STMN1 TBC1D8B TIMM17B

Column: mmc1.pdf-6-NBL1
Genes (18): ANAPC7 ASB13 CDK2AP1 FYRD1 LIMA1 MCMBP NFYB PPHLN1 PPM1A PRXL2A RASSF7 RNF115 SLC3A2 TRMT5 TXNRD1 USP6NL ZNF26 ZNF664

Column: mmc1.pdf-6-WDR62
Genes (18): ASXL1 BCL2L13 CCT7 LTBP1 MAP2 MCM8 NCOA3 PDE9A PHACTR3 PLEKHB2 PSMG1 SCAF4 SERPINE2 STEAP3 TJP3 TMEM177 ZNF181 ZNF414

Column: mmc1.pdf-6-CITED2
Genes (18): ASNS CHRAC1 FIG4 GMNN HCCS LETM2 MAFK PEX7 PHF2 PMPCB PTPN12 PUF60 SLC9A6 STEAP2 STK26 TNFSF15 TNPO3 ZNF655

Column: mmc1.pdf-7-Unnamed_0
Genes (18): ANXA3 AZGP1 EFNA1 EPB41L1 FKBP10 H1-0 HOXA10 IGF2BP2 ITGA3 LDLR MPZL2 NBL1 NR2F2 PLEKHA5 SOX9 STEAP1 SUN1 TSPAN1

Column: mmc1.pdf-7-Unnamed_1
Genes (18): CALB1 CAV1 CAV2 CLDN4 DCBLD2 DDR1 DST F3 KRT18 KRT19 KRT7 KRT8 PLAU RND3 RRM2 SNX7 TACSTD2 TM4SF1

Column: mmc1.pdf-7-Unnamed_2
Genes (18): AHNAK2 AKAP12 CAVIN3 CCND1 CDH1 COL17A1 DIO3 FOSL1 GPRC5A JUP KLK6 KRT6B LAMA3 LAMB3 RHOD S100A16 SFN SLPI

Column: mmc1.pdf-7-Unnamed_3
Genes (18): BMP4 CALB2 CCN1 CTTN DSP EFNB2 ELF3 FHL2 HMGA2 ITGB4 KLK10 KRT17 MALL NET1 PKP3 PLPP2 PPIC PRSS22

Column: mmc1.pdf-7-Unnamed_4
Genes (18): BAMBI BCAR1 C6orf132 CAMK2N1 CDKN1C DSC2 EMP2 EPS8 F2RL1 GCNT3 HYAL2 ITPKC LAMC2 MYEOV ONECUT3 RHOV SPINT1 TJP1

Column: mmc1.pdf-7-Gene_Name
Genes (18): BCAM CRB3 ITGB8 LAD1 LIPH NT5E PITX1 PPP1R13L PRXL2A RAB25 RIPK4 SDC1 SEMA3B SERPINB5 SERPINE2 SOCS6 STEAP2 TPD52L1

Column: mmc1.pdf-7-Unnamed_5
Genes (18): ARHGAP32 CDCP1 CNOT12 EDN1 EHF ESRP1 GJB3 IL20RA ITGB5 LMTK3 MET PLCD3 PTGES PTPRF SOWAHC SULT2B1 TINAGL1 TNFRSF21

Column: mmc1.pdf-7-Unnamed_6
Genes (17): CDC42BPB CLDN1 DSG2 EPHA2 FARP1 KCNK1 LETM2 LMO7 MLPH NIBAN2 OVOL1 PLEK2 SACK1H SCNN1A SEMA3C SERINC2 YAP1

Column: mmc1.pdf-7-Unnamed_7
Genes (17): AP1M2 B3GNT3 CBLC CHMP4C CYP2W1 EPS8L1 HOXB9 LURAP1L MISP NCKAP1 RTKN S100A14 SNORC UACA UBE2C USH1C VWA1

Column: mmc1.pdf-7-Unnamed_8
Genes (17): AGRN GNG12 HOXA9 IRF6 MACC1 MEST MYO10 NHERF2 NPSR1 PCDH1 PLS3 PPP1R14D PTK2 PTK6 SOD3 TNNC2 TSPAN15

Column: mmc2.xlsx-Table_S5-symbol
Genes (449): ABCA1 ABCC4 ABCD4 ACADL ACOT11 ACOT8 ACOX2 ACSL1 ACSL5 ACTA2 ACTG1 ACTR3B ACVR2A ADA ADCY5 ADGRL4 ADIPOQ ADNP2 AGAP2 AGMAT AGPAT1 AK2 AKR1C4 ALCAM ALDOB ALKBH5 ALOX12B AMACR AMH ANGPTL5 AOC2 AP5B1 APC ASB2 ATAD2 ATG13 ATG16L2 ATG5 AVPR1B AXIN2 BATF BCAT1 BCCIP BCL6 BID BLACAT1 BLMH BMP4 BMP5 BNIP3L BRCA1 C5AR1 CAPN2 CAPRIN2 CASP1 CASP6 CAV1 CAV2 CBLN2 CCAR2 CCL20 CCL22 CCL24 CCL28 CCNE1 CD109 CD177 CD19 CD1B CD22 CD36 CDC25A CDH6 CDKN2A CDKN2B CDS1 CEBPB CELF4 CERS6 CIMIP2A CISH CLCA1 CLPSL1 CLU CMPK2 COL1A2 COL3A1 CPT1C CPT2 CPXCR1 CRLF1 CS CSGALNACT2 CSNK1A1 CT45A1 CUBN CXCL1 CXCL12 CXCL13 CXCL2 CXCL3 CXCL5 CXCL8 CXCL9 CYB5R3 CYP24A1 CYP2D6 DACT1 DACT3 DCBLD2 DDX52 DENND6B DGKB DMBT1 DNAI4 DOCK2 DPP7 DPYSL3 DRD4 DST DTX3L DUOX1 DUOX2 DUSP21 ECM1 EEF1A2 EFEMP1 EIF4A2 ELL ENPP2 EPHA8 EPHB2 EPHB3 EREG ERO1A ESM1 F2RL1 FABP4 FAM117B FASN FCER2 FDFT1 FGF18 FGF19 FLNA FLOT1 FN1 FRMD6 FSCN1 FSTL1 FTCD FUCA1 GABRA3 GABRR2 GADD45B GCNT2 GDF15 GFRA4 GJA1 GLDN GLP2R GPD1L GPR15 GPR15LG GPRC5B GPX2 GPX3 GRSF1 GSPT1 GSR GSTM2 GSTM5 GTF2A2 GZMB HAMP HCFC1R1 HDC HES6 HEYL HMGCS2 HOXC6 HSPB1 IGF2BP3 IGFBP2 IGFBP3 IKBKG IL15 IL1A IL1R2 IL20RB IL23A IL27 IL36R IL7 ILK IMPA2 INHBA INHBB INSIG2 IRF1 ITGA5 ITGB1 ITPRIP IZUMO2 JDP2 JUNB JUP KICS2 KIF13B KIF15 KIF26B KLK10 KRT6A KRT85 KYAT1 LAMA2 LAMC2 LAMP5 LAYN LCA5 LDB3 LECT2 LEF1 LEMD1 LGR5 LIF LIMK1 LIPG LRP2 LRPAP1 LRRC59 LRRC8A LRTM1 LTB4R LUZP4 LYN MAGEA1 MAGEE1 MAL MAP4K4 MAPKAPK3 MAT1A MBTD1 MC1R MCHR2 MCM4 MCMBP MEST METTL2B MID1 MINPP1 MMP1 MMP12 MMP9 MPC1 MPHOSPH6 MPO MRPL35 MRPL52 MRPS18C MSLN MTMR7 MYH2 NAF1 NAT2 NCOA7 NFE2L3 NGF NGFR NHLRC3 NHP2 NLGN3 NOS2 NOTCH2 NOVA1 NOX1 NOX4 NPFF NR3C2 NRG1 NT5E NTF4 NUP50 NVL OAS1 OBSL1 OGDHL OLFM4 ORAI3 ORM1 OSBPL3 OSBPL9 OXTR PABPC1L PAEP PAOX PAX5 PCOLCE2 PCSK1 PDC PDE1B PDE6B PEX3 PGPEP1L PGR PHAX PHYHIPL PIK3CA PLA2G4D PLAAT3 PLAU PLCE1 PLCG2 PLIN4 PLOD2 PLOD3 PLP1 PLXNB3 PNLDC1 PNPLA4 PNPO POLE POMT1 POSTN POU4F1 PPARGC1A PPIP5K2 PRELID2 PRICKLE1 PRKDC PRPH PRR14L PSMD3 PSME1 PTGDR PTGDR2 PTGES3 PTH1R PTPN14 PTPRB PTRH1 PTRH2 PUS7 QRFP R3HDML RAB3B RAET1E RBP1 RETNLB RHOC RLN3 RNASE7 RORC RPL3L RPS25 RPS6KB1 S100A10 S100A2 S100A3 S100A4 S100Z SAV1 SCD SCG2 SCGB2A1 SCTR SDCBP SEMA3A SEMA3D SEMA3F SERPINE1 SEZ6L2 SFRP1 SFRP2 SFRP4 SFTA2 SGPP2 SH3BP2 SHC1 SIGLEC7 SIRT1 SIX4 SKAP1 SLC10A2 SLC2A3 SLC38A9 SLC4A4 SLC6A1 SLCO4C1 SLIT2 SORCS2 SOX17 SPG7 SPHK1 SPIB SPOCK1 SPP1 STC1 SYP TACSTD2 TAGLN TCL1A TDRD7 TENT5C TERF2IP TERT TFAP2C TG TGFB1 THBS2 TIMP1 TM4SF1 TM4SF4 TMCO6 TMEM270 TMPRSS2 TNFAIP8 TNFRSF19 TNS1 TP53 TP63 TRAF3 TRIOBP TRIP13 TTC22 UBAP2 UCN UCN3 UGT2B17 ULBP2 USP14 UVRAG VEGFA VGF VIM VIP VTN WNT11 WNT5A WWTR1 XCR1 XDH YTHDC2 YWHAB ZBTB44 ZC3H12C ZC3HAV1L ZDHHC21 ZNF426
